Gene lists read by software from the paper's tables and supplementary files (Rummagene). Names were converted to human gene symbols, whatever the organism studied; row order is not kept.

Genes (1422): EIF1 SERINC3 RPL26 EIF4G2 KDELR1 BCAP31 SRSF11 DDR2 FSTL1 MCMBP TMEM45A HSPA5 RND3 VCL NDUFS5 TMEM109 PRSS23 POSTN MCM4 UBA2 CNBP YWHAE SDHA EEF1D CDK2AP1 TMEM123 RPS8 TTYH3 COTL1 ARHGAP18 RPL31 RPLP0 TMBIM1 RPL22 DHCR24 FN1 RAB32 RANGAP1 PALLD CAPN1 MDK SOD1 IVNS1ABP TBCA FAM162B FBLN1 RPL27A BTG3 TCP1 DPYSL3 GNPAT SLC16A1 TXNRD1 NUCKS1 PDIA6 SCD IGDCC3 LDHB FCGRT TIMP1 NEK7 FIS1 MANF RPL28 MRPS9 NOP53 RCN3 SET TMED1 GNL3 ZSWIM7 CCDC167 THBS1 ARPC4 SEC22B PNMA1 LRPPRC ELOVL1 TXNDC5 EIF5A NUDT3 TMED9 SUN2 CAPZA1 SUMO1 UBA52 CBX5 CD83 SALL4 SNRPE SMOC1 RPS21 SPCS3 DYNC2I2 NDUFB4 DDOST HDLBP THY1 SLC44A2 YIF1B ISYNA1 PLOD2 SUMO2 UBE2E3 TNNC1 PPP1R18 CAPRIN1 TFRC LRRC59 PFKP ZNF664 RPS9 LBR CD9 HSP90AB1 HMGCS1 S100A13 SHMT2 GLDC BCLAF1 VIM AKT1 PTBP1 LAMP2 TENT5A CETN3 LUM TPM1 RPS18 PRDX1 TAGLN LMNB1 TNFRSF1A TCEAL9 S100A10 CAPNS1 EIF4A1 SRSF7 PSIP1 MRPL51 FKBP4 FABP3 HINT1 ATP5MF IMMP1L REEP5 PTN LTBP1 SQSTM1 HDGF YWHAQ IGFBP2 RPN1 ARCN1 LOXL1 GABARAP HSPH1 FABP5 PCDH8 NCAPG TSC22D1 CSDE1 CAST TES COL6A2 CKAP2 DPCD RBX1 ERH CYB5R3 RPA1 CLTB HNRNPH3 COL6A3 TAF15 SBDS ANAPC13 SPP1 UBC ITGB1 RPL37 ACTG2 TPP1 SNRPB P4HA1 MYDGF UGP2 SSB CCN1 WDR1 CSRP2 FADS1 HNRNPM TMED2 AXL UBL5 HNRNPD RABGGTB CALD1 TGOLN2 FHL2 BEX2 SUPT16H SND1 NOLC1 PRC1 PCBP4 CTHRC1 IGF2BP1 DHX9 RPS25 MRPL33 CIRBP BAX PCLAF CD151 FABP7 STT3B RAB1B TAF7 KRTCAP2 HNRNPU PLP2 KHDRBS1 CDH2 COL6A1 COPB1 CTTN LIN28A CSRP1 RAB13 SPTAN1 HMOX1 SOX2 REXO2 SHISA5 HMGN3 MT1E CAV2 CCT6A DEK VMP1 CCT3 ASNS PCDH7 COX16 SLC2A1 MYADM PSMG1 MRC2 TMEM14B TACC3 NPM1 ARF1 CLU PTTG1 RHOA UNG RPS24 SSR1 RPL10A SH3BP5 PPA2 TMPO DYNLRB1 CDKN1A AZGP1 OSTC RPS14 RPS19 LAMP1 CKAP4 GPR176 RAB1A HSPA8 HMGN1 ACAT2 CDC42 TPD52L2 BCAT1 FBN1 RBM8A ATP5MG PPID SCARA3 UAP1 PPP1R14B TUBB3 VGF RPS17 ACTC1 SCP2 ITGBL1 RGMA COL8A1 ILK RPS7 OST4 SEMA3C PHF5A MMP2 VGLL3 SRRM2 RPS29 ATP6V1D SNRPA HSPA9 PIK3R1 SPARC ERP29 CCT8 RPL24 PICALM NSDHL TPX2 CFL1 TXNL4A XBP1 MSH2 PLOD3 CALM1 PGRMC1 AKAP12 RTL8C CLIC1 ATP6V0C NELL2 RPL32 PRKRA INA PA2G4 PPIF ANXA3 RPL37A RPL13 PGM3 PKM NDUFV2 CD109 EIF3F MME BTF3 EPRS1 CRIM1 PAIP2 SKP2 POU3F2 STT3A NSMCE4A PLS3 GALNT2 PRDX5 FSCN1 MAD2L2 CST3 FXYD5 SPTBN1 CEMIP FKBP10 PRNP HMGA2 NNAT UBE2N CTSH LMNB2 RPL22L1 FOSL1 HILPDA CFDP1 SEC13 SULF1 TCF12 BMAL2 NDRG1 NUCLEOLIN LUC7L3 SRM PRDX2 THYN1 TNFRSF12A H2AC6 ETFB RAC1 RNASE4 CD34 RRM2 ITGAV CNTFR CDH11 PRMT5 LAMC1 VASP VPS37B TM4SF1 C1QBP GPM6B JUN PENK EHD4 SLC25A5 RPS27 DRAP1 MRPL20 UCHL3 PI3 MAGOH PXDN UQCR11 RBP1 RND2 MAT2A ATP5PD TLN1 SNURF RPL7 PNN GREM1 NUPR1 POLR2L CWC15 PRPF19 PPP1CC PAFAH1B3 MRPL23 LMO7 FLNA CCT7 UQCRH VAT1L MTDH ATXN10 SNRPD3 TRMT112 CLIC4 APEX1 FEZ1 BANF1 CCT4 PSAT1 COX4I1 CYP1B1 CHD7 SNX3 NTN4 CBX3 MLEC HNRNPK PSMA3 MGP PSMD8 TUBA1B FUBP1 CALR SMARCD1 EFNB3 GDI2 CSTB RAD23B HM13 DKK3 LOX PSMB1 NCALD MDM2 SLC25A3 IGFBP3 EIF1AX CDK1 COX5A CHPF MVP HSPB1 POLE3 EIF4A2 PDGFRA ATP5F1B ODC1 CCND1 PPP1R15A DDT VPS35 NDN DES RPS11 HACD3 MYL11 TUBB CENPW XPO1 RPS2 ITGA6 RPL21 MIF BRD7 CDH13 RPL23 LSM4 COPB2 PHGDH SHC1 H2AZ1 PPIL1 SRP14 ROMO1 CAPN2 GPX4 CAPZB CANX P4HB PNP DHDDS RAD51AP1 SUCLG1 FBN2 HMGB1 PPM1G MACROH2A2 EEF1A1 NOP58 ACTA1 CREB3L1 DYNLT1 PLOD1 KIF5B CCN2 SPAG5 RACK1 ANXA1 BEX1 RPL18A CRABP1 RPL27 MEST RAP1B FDFT1 GART MGST1 PCBD1 PFDN2 SURF4 ARPC1B COX6B1 HMGB2 S100A11 KRT7 PSMD14 ZWINT GTF2I U2AF1 HNRNPAB PGD HNRNPC SINHCAF BSG POLE4 SGK1 SKP1 RPL35A TOMM7 BHLHE40 BRI3 SEMA7A PCOLCE NDUFS4 EEF1G SFPQ CCT2 BAG2 DDX1 NONO TIMM17A SNRPD2 PPIC HAT1 STMN1 UBE2D3 TNC SFRP2 GLIPR1 DDX39A ADK ATP5F1D PDIA3 FUS ILF2 ACTR2 LTA4H VCAN GNG5 SERPINH1 IGFBP4 RBM39 CITED2 PSMA5 TPM3 RPS27A SARNP RBBP4 COL4A1 COPA FAP BZW1 SRSF6 EIF6 STIP1 NUSAP1 HNRNPH1 H3-3B MT-ND6 STMN2 YARS1 CDCA8 ARF4 PRRX1 ANKRD1 SRSF5 NASP VCP PSMB6 FEN1 DAP SDF4 UQCRC2 SRSF9 ANP32A PPIB HNRNPF RNH1 PEBP1 SDC2 NAA50 COL16A1 CAVIN3 KLF4 DCN EXT1 RABAC1 RRAGA CENPU MAP1LC3B ECM1 CKAP5 SOX3 CENPF NPNT DHFR SEC23A GINS2 ATP1B3 MCFD2 DDX17 TGFBR2 SF3B1 PMP22 GHITM RSL1D1 ATP5F1A ID3 ATP2A2 LY6E EEF2 PYGL SSR4 AP2M1 HSP90B1 G3BP2 XRCC5 QPRT RPL41 HYOU1 CCT5 PPIL3 MXRA5 EZH2 PARP1 SRXN1 CD59 H2AJ PRELID3B RCC1 HELLS KIF1C COX6C POU5F1 RABL6 SSRP1 HADHA LAP3 CSE1L SFRP1 HMGA1 LSM3 WNT8A CKB SERPINF1 TMSB10 CD99 LGALS3 DBI POMP SNU13 EFEMP1 EIF4EBP1 STOML2 B2M EID1 BOC PRXL2A HDDC2 PRRX2 SH3BGRL3 LRP1 MARCKS CRIP2 BLOC1S2 ATP6V0B LAPTM4A RPL36AL SNRNP200 CLTC ZNF428 G6PD TRA2B SAAL1 EIF5 ATP6AP1 SMC3 RNPS1 AKR1B1 MLLT11 SDC1 SCPEP1 CD44 SMARCA5 ATP6V0E1 RARS1 VDAC3 SERPINE2 HIF1A SAE1 ATP5ME RAD21 FKBP1A ATP5MC2 CHCHD10 CCNG1 MYOF EHD2 TPM2 MAD2L1 TMEM59 ETS1 YBX1 EMC7 PDLIM7 RPL4 DCTPP1 MMP14 VAT1 COX7B ATP6V0D1 DPT MSH6 CCNB1 ENY2 VEGFC CEMIP2 KHSRP H1-10 RPA2 RANBP1 RPSA ANXA2 EMILIN1 CDCA7 SRSF3 NARS1 ITGB5 RAB2A AP1S1 CKS1B PEA15 RHOC TXNDC17 HNRNPA3 RPS12 NUP107 IDI1 NSG1 RNF11 RPS10 JPT1 LMAN1 MRPS23 HK1 ITM2B PRMT1 MYH9 ACTN4 HYPK WSB1 PPA1 SEPHS1 COL3A1 RAI14 SDCBP KDELR3 ARPC2 CPE COX8A LOXL2 CRIP1 NUDT21 CFL2 RPS4X ARPC5 TGFBI SDC4 DYNLL2 RTCB RPL3 MRPS6 NGRN BEX3 ATP1A1 MGST3 RPS13 CAVIN2 CTSB MCM7 FGFBP3 MYC KTN1 RPS5 PFDN5 ADAM19 C1QTNF3 NACA PSMD13 EMP3 MAP2K3 RPL23A PFDN1 H2BC12 SERPINB1 SSR2 TUBA1A TMEM47 TMSB15A MAGED1 EIF3H ANXA4 DHX15 YWHAB DNAJA1 PLAT MBD2 HTRA1 SNAI2 IQGAP1 GMPS GAPDH NUCB2 PRR13 CTSL PRDX6 PRDX3 ATP1B1 CCNA2 COL12A1 SLC2A3 PRKDC PEG10 RPL10 PLK2 TYMS ATP5PB FKBP9 OS9 MCM3 RPL29 APOBEC3C PRKCSH IFI16 OLA1 CDO1 CLNS1A MMP11 CDV3 COXFA4 RPS28 TIMP3 FLNB BUB3 IFI27L2 GAR1 CTSK SPC25 SSR3 OAZ1 SLC38A2 UQCRC1 RPL26L1 RPL34 SEC11A MSN IGFBP6 TCEAL4 CNN2 RPL30 PDIA4 PAM YBX3 SSBP1 TIMP2 ALDH1A2 ISCU DKK1 RPS27L TRAM1 LAMA4 YWHAH CHP1 RPL38 SALL2 HNRNPA2B1 BRK1 LGR5 MYBL2 PDCD5 CAV1 CACYBP ANP32B EIF3E PTGES3 RPS3 MYL9 DAD1 SPATS2L CORO1C KDELR2 CHMP2A HSPD1 TSPAN3 MSMO1 SERF2 ST13 SYNCRIP ALDH3A1 MORF4L1 RBMX IDH1 MYL12A ERGIC3 TOP2A ELOVL6 PTMA GCSH MT-CYB NAP1L1 RGS2 RHEB CAP1 MT2A EMP1 CYCS CAVIN1 FH POLR2G SLC20A1 RPS15 MCM5 AHSA1 LIN28B LRIG1 APLP2 MT-CO1 EIF3M DDIT4 CIB1 ORC6 ADGRL2 RHOB GRN CTSD ACLY NHP2 PFN2 IPO5 COPS9 IDH2 ARPC3 PPIH RPS15A SRP9 ARL6IP1 SERBP1 A2M PSMA4 RPLP1 ALDH7A1 SQLE EDF1 NEFM MYH10 HDAC2 DYNC1I2 COPE ELOC RAP1A APP FADS2 FTH1 CBX1 IER3 NUDC RPS4Y1 SMARCE1 TMSB4X DPYSL5 FTL TMA7 ACTA2 TRIM28 ERGIC2 AHCY RPL11 PGAM1 NES NIBAN2 TAX1BP3 PCBP1 PTPRZ1 HEXB CLEC3B RPL35 NRP2 GSN GJA1 PTX3 SMARCC1 ELK3 CHCHD2 PABPC1 ANXA7 MCM6 TFAM FURIN EFEMP2 PLEC RPL7A PCSK9 LSM5 FST HNRNPA0 TKT MKI67 RPA3 HMGB3 CD81 CD24 RCN2 GLIPR2 ADAM9 GSTO1 TMEM119 ALYREF PLAC8 RRBP1 ATP5F1E MYL6 TPI1 YWHAZ FUNDC2 DYNLL1 COL5A2 TXNIP TPM4 PTGES RPL17 RPS16 PFN1 SNRPF COA3 RPS26 HNRNPA1 COPG1 GANAB CENPV TAGLN2 PSMD2 ATP5MC1 FAU WARS1 CHMP4B ZNHIT3 SULF2 RNASEK UCHL1 MARCKSL1 THRAP3 KPNB1 GTF2H5 RBBP7 ILF3 SLC39A7 RRM1 PDLIM1 PCOLCE2 ANLN MT-ND5 PPDPF BGN NCBP2 FKBP3 ANXA6 SAT1 RPL36 TMSB15B CLTA CKS2 PDAP1 MRPL12 SEC61B CCDC80 GBE1 CDC37 RUVBL1 TWIST2 RPL12 MYL6B C1QTNF1 POLR1D UBB LSS TSLIG3A MFGE8 PSME1 UBE2S MORF4L2 LRRN1 IGFBP5 OLFML3 MCM2 SF3B3 FRMD6 UQCRQ PSMA1 CD164 SLIRP GUK1 EWSR1 EIF4B GREB1L EIF4E SEC31A SSU72 PTMS FBL TMED10 VANGL2 TSPAN6 MRFAP1 ZYX NPC2 RPL19 CDC20 PSMB7 DSTN KPNA2 NOP56 H2AX SELENOS VEGFA SERPINE1 GNAI2 POLR2F COL11A1 LSM7 ACTB BRD2 LASP1 GSTP1 TXN LIMA1 SERPINB6 PSMA7 NDUFB9 PLD3 TAF1D S100A4 GAS6 LAMB1 DTD1 PSAP ARL6IP5 RTN4 RAN KLF6 KRT8 RFC4 TPT1 GMNN PRKAR1A AURKB PABPN1 NME2 KIF2C HNRNPR ACTR3 DLGAP5 DNAJB11 CALU H3-3A YIPF3 NREP NME1 CLPTM1L GAP43 HPRT1 ITGA5 HNRNPDL ALCAM CAPG SRPX KDM1A PGK1 TMTC4 TRIP13 IL4R HMGCR RPS20 POLR2D IGF2 NDUFB1 GPX8 GNS RPN2 NEFL SNRPG GPNMB EEF1B2 ENO1 RCN1 PRELID1 MATR3 S100A6 HSPE1 RPLP2 DUT CHN1 CRABP2 AP1S2 RPL18 RPL14 GPC3 FKBP2 NAP1L4 GPX1 IKBIP ATP5MC3 PLTP NAE1 EIF3G NT5DC2 ASS1 SKA2 CNN1 TTYH1 NID1 VASN CAMK2N1 H2AC25 SEC24D MACROH2A1 LSM6 CTSA GABARAPL2 GADD45A NDUFB8 NUF2 RPL13A ACTN1 ADH5 ASAH1 DDX39B TOMM6 ANP32E CDK4 BLCAP IL6ST SEC61G PARVA PTPRN PDLIM4 FERMT2 CYB5B HSP90AA1 CD47 AIF1L ATP6V1E1 RRAS2 LAMTOR5 UNC119B HNRNPL TWIST1 RPL9 RFX4 RBFA UBE2C DTYMK LRP11 XRCC6 EIF4H CNN3 UGDH SMS PRPS1 MYL12B EXT2 DCTN3 BUB1 RAB7A PRTG BASP1 ID2 CYC1 HEXA RPL5 STOM RPL8 COL1A1 OAT EBNA1BP2 NFE2L2 TOMM20 GOLM1 RBM3 SPINT2 TSPAN4 TFPI NTRK2 MVD IGF2BP3 NEDD8 PPP2R1A COL2A1 SRI RUVBL2 SLC25A6 CBX2 CD248 INPP5F SLC16A3 AHNAK CTDSP2 NGF ARHGDIA PSMB3 VDAC2 SDHB NUCB1 DNAJC19 PRPF8 CXCL14 ALDOA WSB2 MAP4 ALDH1A3 CALM2 ACTG1 ANXA5 TMED3 LGALS1 ARGLU1 CD63 GTF3C6 ANXA11 NPTN ETF1 COL1A2 IGFBPL1 GNG11 SERINC1 ATP6AP2 SNRNP70 PODXL S100A16 ATP6V1G1 XPNPEP1 CNPY2 NIPSNAP1 TALDO1 RPS23 SNRPD1 LDHA PDCD6 RPL6 NRCAM DEGS1 HIGD1A SH3BGRL RPL39 FDPS LMNA CALM3 ACAT1 ID1 ADAM15 TMEM98 ANPEP GSTA4 SEC61A1 COL4A2 ITM2C MBNL1 ABRACL LMAN2 TWF1 TLE5 DBN1 GNB2
Column: 12864_2021_7717_MOESM1_ESM.xlsx-TableS1-Gene-Unnamed_2
Caption: We used the Cufflinks (v2.2.**1**)  Additional file 1 Supplementary Table S1. The expression levels of 1627 dynamically expressed genes in the reprogramming procedure of rhesus monkey fibroblast cells toward neuroephithelia stem cells.Supplementary Table S2 to S17. The enriched GO terms of genes in Cluster G0 to G15 of Figure 1A, respectively.Supplementary Table S18. The expression levels of 495 dynamically expressed TEs in the reprogramming procedure of rhesus monkey fibroblast cells toward neuroephithelia stem cells.Supplementary Table S19. The expression levels of 98 dynamically expressed LTRs in the reprogramming procedure of rhesus monkey fibroblast cells toward neuroephithelia stem cells.Supplementary Table S20. The 13 MacERV3 LTRs that were selected for PCR verification.Supplementary Table S21. The primers used in this study

Paper: PMC8176597
